Paper: PMC4355952 (part 2 of 2)
Source: Rummagene, which extracts columns of genes from supplementary tables. Genes are given as human symbols even where the study used another organism, and not in the table's order.

Column: ncomms7404-s2.xlsx-hNSC_human_brain_Chd8_enhancer-Gene
Genes (251): AAAS, ABRAXAS2, ACBD3, ACTN1, ADGRB2, ADGRL1, ADGRL3, AGAP1, AIDA, AK4, AKAP6, AKAP8, AKNA, AKT3, AMZ2, ANKRD9, APBA2, APC2, ARAP3, ARHGAP32, ARHGAP39, ARID1A, ARID1B, ATG10, BARX2, BCL9L, BCOR, BEND6, BICRAL, BMPR1A, BRD1, BRD4, C1orf216, C2CD4B, C2orf42, C5, C7orf33, C9orf50, CACNG7, CALM1, CAMTA1, CAPNS1, CBX4, CBX8, CCDC9B, CCN6, CDK14, CDK5R1, CDK5RAP3, CECR2, CHAC1, CHD9, CIPC, CLDN12, CNTRL, CPA2, CPA4, CSNK2A3, DEGS2, DGUOK, DHX30, DLL4, DNAH2, ELOVL5, EML1, EN1, EVL, EXOC7, FAM156A, FAM156B, FAM193A, FANCL, FAT3, FAXDC2, FBRS, FBRSL1, FBXL14, FBXO16, FES, FGF1, FLYWCH1, FLYWCH2, FRMD4A, FURIN, FYN, GALNT17, GBX2, GCLC, GIGYF1, GJB1, GLIS2, GNAI2, GOLGA6L7, GPD2, GPR132, GPR146, GPR84, GSC2, GSE1, GZF1, HAAO, HSF5, HYDIN, ID2, IER5, IER5L, IGLL1, IL18BP, INHBC, INO80C, INSIG2, IQGAP3, IRF2BP2, IRF2BPL, ITSN2, JAG2, KMT5A, LARP1, LDB3, LRCOL1, LRRC37B, LSM4, MACF1, MAGED4, MAML3, MAP10, MAP3K2, MDM4, MEF2D, MELK, METTL2B, MFF, MIA3, MKNK2, MOB3A, MSANTD1, MSI1, MTCL1, MTMR4, MYO1D, NAALADL2, NBPF1, NCKAP5, NCOA1, NDST1, NFAM1, NLGN3, NLGN4X, NPAS3, NR4A2, NRARP, NRDE2, NSF, NUCB2, PCDH1, PGPEP1L, PHF3, PHLPP2, PIAS1, PIK3C2A, PIK3C2B, PLA2G1B, PLCB2, PLPP7, PLPPR4, PLPPR5, POLR2I, POP7, PROC, PRP4K, PRPF18, PRR14, PRRC2B, PSMB2, PTMA, PTP4A1, PTPA, PTPDC1, RAB12, RABGAP1L, RAPGEF1, RBX1, RC3H1, RCN2, RERE, RGS12, RHEBL1, RIN2, RNF38, RNF4, RPS14, RPS15, SBNO1, SCAPER, SCOC, SIGLEC14, SIPA1L2, SKOR1, SLC17A7, SLC25A1, SLC38A2, SLC38A3, SLC38A4, SLC45A1, SMARCA2, SMARCD3, SORL1, SOX4, SPACA6, SPATA31A7, SPMIP2, SPOCD1, SPRY4, SSBP2, SUZ12, SYNM, TBCC, TEF, TET3, TEX44, TFAP4, TMEM242, TNRC6C, TOB2, TOR4A, TRIM2, TRIP4, TTC28, TUBA1A, TUBA1C, UPK2, VAC14, VAMP3, VAMP7, VLDLR, WNT3, XAGE1A, YY1, ZBTB42, ZBTB8A, ZBTB8B, ZFHX3, ZFP36L1, ZFP36L2, ZKSCAN8, ZNF251, ZNF395, ZNF609, ZNF718, ZRANB1, ZSCAN16

Column: ncomms7404-s2.xlsx-human_brain_Chd8_enhancer-Gene
Genes (1165): AAAS, ABCC12, ABCC4, ABHD5, ABI2, ABL1, ABRAXAS2, ACAT2, ACBD3, ACO2, ACOT7, ACOX3, ACSF3, ACTG1, ACTN1, ACTN3, ACVR2A, ADAM29, ADAMTS10, ADD1, ADGRB2, ADGRL1, ADGRL2, ADGRL3, ADSL, AFF3, AGAP1, AGFG1, AGO2, AGPAT4, AGTPBP1, AIDA, AIFM2, AK4, AKAP12, AKAP13, AKAP6, AKAP8, AKNA, AKT3, ALDH3A1, AMD1, AMFR, AMZ2, ANGEL2, ANKFY1, ANKRD10, ANKRD11, ANKRD13C, ANKRD30BL, ANKRD39, ANKRD40, ANKRD50, ANKRD9, ANP32A, ANP32B, ANTKMT, AP1S1, AP3B2, APBA2, APC2, APP, ARAP3, ARFGEF1, ARHGAP12, ARHGAP21, ARHGAP32, ARHGAP39, ARHGAP8, ARHGEF12, ARHGEF17, ARHGEF4, ARID1A, ARID1B, ARID4A, ARL8A, ARNT2, ARPC5, ARPP19, ARRDC3, ASF1A, ASXL1, ATF1, ATF6, ATG10, ATG4B, ATL1, ATL2, ATP1B1, ATP2A2, ATP5PF, ATP6V0C, ATP9A, ATXN10, ATXN7L3, AUTS2, AXIN2, B2M, B3GALT1, B3GNT5, B4GALNT2, BAHCC1, BARX2, BAZ1A, BAZ1B, BBLN, BCL11A, BCL9L, BCOR, BDH1, BDNF, BEND3, BEND6, BICRA, BICRAL, BIN1, BLM, BMERB1, BMI1, BMPR1A, BORCS7, BRD1, BRD4, BTAF1, BTRC, BUD13, C11orf58, C12orf75, C16orf82, C17orf75, C1orf216, C2CD4B, C2orf42, C5, C5orf15, C5orf34, C6orf118, C7orf25, C7orf33, C9orf50, CACNA1A, CACNG7, CADM1, CALM1, CAMK2N1, CAMTA1, CAND1, CAPN2, CAPNS1, CAPZA2, CARMIL1, CARMIL2, CASD1, CAST, CBX3, CBX4, CBX6, CBX7, CBX8, CCDC106, CCDC24, CCDC40, CCDC97, CCDC9B, CCN6, CCNJ, CCSAP, CD180, CD247, CD276, CDC27, CDC42, CDC42SE1, CDCA7L, CDH11, CDHR3, CDK14, CDK17, CDK5R1, CDK5RAP3, CDKL1, CECR2, CELF2, CELSR1, CENPV, CEP170, CEP85L, CEP95, CERS6, CFL2, CHAC1, CHD9, CHKA, CHMP6, CIC, CIPC, CIRBP, CITED2, CLCC1, CLDN12, CLEC2L, CLIP1, CLPP, CMPK1, CNBP, CNRIP1, CNTF, CNTRL, COIL, COL15A1, COL5A1, COLEC12, COPB1, COPS4, COQ2, COX5A, COXFA4, COXFA4L2, CPA2, CPA4, CPA6, CPEB3, CPNE1, CPSF6, CREBRF, CRELD2, CROCC, CRTC3, CRYZL1, CSNK1G3, CSNK2A3, CSRNP3, CTBP2, CTCF, CTSF, CTSH, CUBN, CUL1, CWF19L1, CXXC4, CYB5D2, CYB5R3, CYP11A1, CYP20A1, CYRIA, CYSRT1, DAPK1, DBF4B, DCAF5, DCUN1D4, DDX5, DDX59, DDX6, DEDD2, DEF8, DEGS2, DENND4C, DENND6B, DERL1, DGCR8, DGUOK, DHRS11, DHX30, DHX40, DIAPH1, DIP2B, DIP2C, DIS3L, DKK3, DLG1, DLL4, DMAC1, DMRT1, DNAAF4, DNAAF5, DNAH14, DNAH2, DNAJA2, DNM1, DNM1L, DNMT3A, DOCK7, DOK5, DOT1L, DPH1, DPYSL5, DRC8, DSEL, DYNC1H1, DYRK2, E4F1, EBPL, ECPAS, EDN2, EFCAB11, EFNA5, EFNB2, EGF, EGR3, EHD2, EIF4E, EIF4H, ELAC1, ELAC2, ELAVL3, ELF2, ELK3, ELK4, ELOVL5, ELOVL6, EML1, EN1, ENAH, EPC1, EPHA3, EPS15, ERAP1, ERBIN, ESR2, EVL, EXOC6B, EXOC7, EZH2, FABP5, FAM133B, FAM156A, FAM156B, FAM168B, FAM171B, FAM193A, FAM20A, FAM20B, FAM76B, FANCL, FARP1, FARSB, FAT3, FAXDC2, FBN3, FBRS, FBRSL1, FBXL14, FBXO11, FBXO16, FBXO36, FBXO42, FBXW11, FBXW4, FES, FGD4, FGD6, FGF1, FGF9, FHDC1, FHIP2A, FHOD3, FITM2, FKBP1A, FKBP5, FKBP9, FLRT2, FLYWCH1, FLYWCH2, FMC1-LUC7L2, FNBP1, FNBP1L, FNBP4, FNDC3B, FOXL2, FOXN2, FOXO1, FRA10AC1, FRMD4A, FURIN, FYN, FYRD1, GABPB2, GALNT17, GALNT3, GAP43, GBX2, GCLC, GDA, GDI2, GET4, GGNBP2, GIGYF1, GJB1, GLCCI1, GLI2, GLIS2, GMFB, GNAI2, GNAZ, GNB1, GNB2, GOLGA6L7, GOLPH3, GORASP2, GPD2, GPM6A, GPR132, GPR146, GPR153, GPR39, GPR84, GPRC5B, GRAMD4, GRHL2, GRID1, GSC2, GSE1, GTF2A1, GTF2I, GTF3C2, GTF3C6, GUK1, GUSB, GXYLT2, GYPC, GZF1, H2AC17, H2BC17, H3C12, HAAO, HAPLN4, HAPSTR1, HDGFL3, HECTD1, HEXIM2, HINT1, HINT3, HIPK2, HIPK3, HIVEP2, HMG20A, HMGB1, HMGXB4, HNRNPA2B1, HNRNPA3, HNRNPD, HNRNPLL, HNRNPM, HNRNPR, HNRNPU, HNRNPUL1, HPS6, HS3ST3A1, HSF2BP, HSF5, HSP90AA1, HTRA3, HYAL1, HYAL2, HYDIN, ICA1, ID2, IDNK, IER2, IER5, IER5L, IFIT5, IFNGR2, IGF2BP1, IGF2BP2, IGF2BP3, IGLL1, IGSF8, IL12A, IL18BP, IL1R2, INHBC, INO80C, INO80D, INSIG2, INTS14, INTS15, INTS6, IPMK, IPO5, IRF2, IRF2BP2, IRF2BPL, ITCH, ITPKB, ITSN1, ITSN2, JADE1, JAG2, KANK1, KAT6A, KCMF1, KCNA10, KCNA2, KCNN1, KCTD18, KCTD3, KCTD6, KDM1A, KDM3B, KDM8, KIAA0408, KIAA1549L, KIF11, KIF16B, KIF1B, KIF26B, KIF27, KIF2A, KIF5B, KLF12, KLF6, KLF7, KLHDC1, KLHL22, KLHL23, KLHL24, KMT5A, KMT5B, KNOP1, KPNA3, KPNA6, LAMB4, LAMTOR5, LANCL2, LARP1, LARP1B, LBR, LCORL, LDB1, LDB3, LDLRAD4, LEMD2, LETM2, LHFPL6, LIG3, LINGO1, LIPT2, LLPH, LMO4, LONP2, LONRF1, LONRF2, LPCAT4, LPXN, LRCOL1, LRFN4, LRP3, LRP5, LRRC34, LRRC37B, LRRC41, LRRC7, LRRC74A, LRRTM2, LSAMP, LSM4, LZTS1, MACF1, MACO1, MACROH2A2, MAGED4, MALSU1, MAML1, MAML3, MAP10, MAP1B, MAP2K4, MAP3K12, MAP3K2, MAP3K4, MAP4K4, MAP4K5, MAPK11, MAPK8IP2, MAPRE3, MARCKS, MBD3, MCF2L2, MCM9, MED18, MEF2C, MEF2D, MEIS2, MELK, METTL2B, METTL9, MEX3B, MFF, MGARP, MGST2, MIA3, MIDN, MKNK2, MLLT11, MMADHC, MN1, MNAT1, MOB3A, MORF4L1, MORN4, MRC2, MRPS18B, MRPS9, MSANTD1, MSH6, MSI1, MSX2, MTCL1, MTCL3, MTMR4, MTSS1, MYEF2, MYH10, MYO1D, MYO1F, MYO5A, MZF1, N4BP1, NAA25, NAALADL2, NADK, NAMPT, NANS, NAV1, NBAS, NBPF1, NCALD, NCAM1, NCAM2, NCAN, NCAPG, NCF2, NCKAP1, NCKAP5, NCOA1, NCOA2, NCOA6, NCOA7, NCOR1, NCOR2, NDEL1, NDFIP1, NDST1, NDST2, NDUFB9, NELFCD, NEMF, NEMP2, NETO2, NFAM1, NFE2L3, NFIB, NHLRC3, NIPSNAP2, NLGN1, NLGN3, NLGN4X, NNAT, NOL4L, NPAS3, NPTN, NPVF, NR1D1, NR4A2, NRARP, NRCAM, NRDE2, NRF1, NRP1, NRP2, NSD3, NSF, NSFL1C, NSG2, NSMAF, NT5C3A, NTRK2, NUAK1, NUCB2, NUCLEOLIN, NXPE2, OAT, OAZ2, OPA1, OR2B2, OR2K2, OTULINL, PAIP1, PAIP2, PAPOLA, PAQR3, PAQR7, PARD3, PARN, PARP6, PATJ, PBX1, PC, PCBP2, PCBP4, PCDH1, PCDH18, PCNX4, PDCD4, PDE10A, PDE6D, PDGFB, PDS5B, PEBP1, PET117, PEX19, PFDN4, PFN2, PGD, PGLS, PGPEP1L, PHF2, PHF21A, PHF21B, PHF3, PHF5A, PHIP, PHKB, PHLPP2, PHYH, PIAS1, PIGL, PIK3C2A, PIK3C2B, PIK3C3, PIK3CB, PIK3R1, PIM3, PITRM1, PKN2, PLA2G1B, PLAC8, PLCB2, PLEKHO1, PLET1, PLN, PLPP7, PLPPR4, PLPPR5, PM20D2, PMP2, POGZ, POLG, POLR2I, POP7, POU2F1, POU3F3, PPA2, PPIAL4A, PPIL2, PPM1E, PPM1L, PPP1R10, PPP1R21, PPP1R9A, PPP1R9B, PPP2R5C, PPP3R1, PPP4R2, PRAM1, PRELID3A, PRKAR1A, PRKCSH, PRND, PRNP, PROC, PRP4K, PRPF18, PRR14, PRRC2A, PRRC2B, PSMA4, PSMB2, PSMB4, PSMD11, PSMD14, PSMD3, PSMG4, PTBP1, PTBP2, PTBP3, PTMA, PTP4A1, PTPA, PTPDC1, PTPN18, PTPN21, PTPN9, PTPRS, PUM3, PYGO1, QRFP, QSER1, RAB12, RAB14, RAB8A, RABGAP1L, RAD54L, RAI1, RALA, RAPGEF1, RAPGEF5, RASSF2, RAVER2, RBL1, RBM12, RBM25, RBM33, RBMS1, RBX1, RC3H1, RCN2, RDX, REC114, REEP2, REEP3, RELT, REPIN1, RERE, RESF1, REV3L, RFX7, RGL1, RGMA, RGS10, RGS12, RGS9, RHEBL1, RIMBP3C, RIN2, RMI1, RND3, RNF13, RNF208, RNF224, RNF38, RNF4, RNPEP, ROCK2, RPL6, RPRML, RPS14, RPTOR, RUMY4, RWDD1, SAAL1, SACM1L, SAFB2, SAMD12, SANBR, SAV1, SBNO1, SCAF8, SCAND3, SCAPER, SCARB1, SCGN, SCLT1, SCMH1, SCOC, SCRN1, SCRT1, SDCBP, SDCCAG8, SECISBP2L, SELENOT, SEMA4C, SEMA7A, SENP6, SEPHS1, SESN3, SETBP1, SETD2, SFPQ, SGCE, SH3GLB1, SHLD1, SIL1, SIN3A, SIPA1L2, SKAP2, SKOR1, SKP1, SLBP, SLC16A14, SLC17A7, SLC23A2, SLC25A1, SLC25A29, SLC28A3, SLC29A4, SLC35F5, SLC38A2, SLC38A3, SLC38A4, SLC45A1, SLC60A1, SLC66A2, SLC6A9, SLC71A1, SLC9B1, SLC9B2, SMAD5, SMAD7, SMARCA2, SMARCD3, SMARCE1, SMDT1, SNAPC4, SNRPB2, SNX10, SNX9, SOCS1, SOCS5, SOCS6, SOD1, SORCS1, SORL1, SOX1, SOX21, SOX4, SPA17, SPACA6, SPACA7, SPAG9, SPATA31A7, SPATA31G1, SPATS2L, SPIN1, SPINDOC, SPMIP2, SPMIP3, SPOCD1, SPOP, SPRED1, SPRY4, SRC, SRSF11, SSB, SSBP2, SSU72, STK24, STK35, STK39, STRN3, STUM, STX10, SUMO2, SUZ12, SYNE2, SYNM, SYPL1, SYT14, SZRD1, TACR3, TADA1, TANK, TAOK3, TASOR2, TBC1D16, TBCA, TBCC, TBL3, TBXAS1, TCF12, TCF7L1, TDG, TDP1, TDRD3, TEF, TENT4A, TET2, TET3, TEX29, TEX44, TFAP4, TGFBR1, TGM3, THAP4, THOC1, THRA, TIAL1, TIAM2, TINCR, TKT, TLE2, TLE6, TLK1, TLK2, TM6SF1, TMCO5A, TMEM121, TMEM131, TMEM160, TMEM168, TMEM18, TMEM182, TMEM212, TMEM231, TMEM242, TMEM25, TMEM38B, TMEM39B, TMEM50B, TMX3, TNFRSF11B, TNPO1, TNRC18, TNRC6B, TNRC6C, TOB1, TOB2, TOMM20L, TOMM34, TOP2B, TOR4A, TP53BP2, TPM4, TRA2B, TRARG1, TRDMT1, TREH, TRIM2, TRIM24, TRIM69, TRIM8, TRIO, TRIP4, TRRAP, TSC1, TSLIG3B, TSPAN5, TTC28, TTC32, TTC39B, TTYH3, TUBA1A, TUBA1C, TUBB3, UBASH3B, UBC, UBE2D2, UBE2J1, UBQLN1, UBTD2, UCK2, ULK2, UNC93A, UPK2, UQCRH, URGCP-MRPS24, USH2A, USP14, USP34, USP47, USP48, UXS1, VAC14, VAMP3, VAMP7, VAPA, VCP, VDAC1, VEGFA, VEZF1, VEZT, VIRMA, VLDLR, VOPP1, VPS37D, VPS54, WAPL, WASF3, WDFY3, WDR45B, WDR47, WDR5, WDR73, WIPF3, WNT3, WNT7B, WTAP, XAGE1A, XPA, XPO7, YBX1, YDJC, YEATS2, YPEL5, YWHAE, YWHAH, YY1, ZBTB10, ZBTB18, ZBTB2, ZBTB20, ZBTB42, ZBTB8A, ZBTB8B, ZC3H18, ZC3H4, ZC3H6, ZC3H7B, ZDHHC14, ZDHHC17, ZDHHC24, ZEB1, ZFAND3, ZFAND5, ZFHX3, ZFP14, ZFP2, ZFP36L1, ZFP36L2, ZFP82, ZFP91, ZFYVE9, ZHX2, ZKSCAN8, ZMYM1, ZMYND11, ZMYND8, ZNF251, ZNF282, ZNF292, ZNF32, ZNF333, ZNF350, ZNF362, ZNF395, ZNF398, ZNF428, ZNF454, ZNF460, ZNF462, ZNF518A, ZNF532, ZNF581, ZNF592, ZNF608, ZNF609, ZNF614, ZNF618, ZNF629, ZNF638, ZNF655, ZNF704, ZNF710, ZNF718, ZNF737, ZNF746, ZNF772, ZNF793, ZNRF3, ZRANB1, ZSCAN16, ZSWIM2, ZSWIM6, ZZEF1

Column: ncomms7404-s2.xlsx-hNSC_human_mouse_Chd8_enhancer-Gene
Genes (148): ABRAXAS2, ACTN1, ADGRB2, ADGRL1, AGAP1, AK4, AKAP8, AKT3, APBA2, ARHGAP39, ARID1A, ARID1B, BCL9L, BCOR, BEND6, BICRAL, BMPR1A, BRD4, C2CD4B, C2orf42, C5, CACNG7, CALM1, CAMTA1, CBX4, CBX8, CCDC9B, CCN6, CECR2, CHAC1, CHD9, CIPC, CNTRL, CPA2, CPA4, DGUOK, DLL4, EML1, EVL, EXOC7, FAM193A, FANCL, FAXDC2, FBRS, FBXO16, FES, FGF1, FURIN, FYN, GALNT17, GBX2, GCLC, GIGYF1, GJB1, GNAI2, GOLGA6L7, GPR84, GSE1, HAAO, IER5, IL18BP, INO80C, IQGAP3, IRF2BPL, ITSN2, KMT5A, LARP1, LDB3, MACF1, MAGED4, MAML3, MAP10, MAP3K2, MEF2D, MFF, MSANTD1, MSI1, MTCL1, NAALADL2, NCOA1, NDST1, NFAM1, NLGN3, NRARP, NRDE2, PHF3, PLA2G1B, PLCB2, PLPP7, PLPPR4, PLPPR5, POP7, PROC, PRP4K, PRR14, PRRC2B, PTMA, PTP4A1, PTPDC1, RAB12, RABGAP1L, RAPGEF1, RBX1, RC3H1, RCN2, RERE, RGS12, RHEBL1, RNF4, RPS14, SBNO1, SCAPER, SCOC, SIGLEC14, SIPA1L2, SLC38A2, SLC38A3, SLC38A4, SLC45A1, SMARCA2, SMARCD3, SORL1, SOX4, SPACA6, SPOCD1, SPRY4, TBCC, TET3, TEX44, TNRC6C, TOR4A, TRIM2, TRIP4, TTC28, TUBA1A, TUBA1C, UPK2, VAMP3, VLDLR, XAGE1A, ZFP36L1, ZFP36L2, ZKSCAN8, ZNF251, ZNF395, ZNF609, ZRANB1, ZSCAN16

Column: ncomms7404-s8.xlsx-top_genes_Poisson_G-Gene
Caption: Supplementary Data 7Gene expression analysis in CHD8 knockdown experiments. See readme in first sheet for complete details
Genes (480): AAGAB, ABCC5, ABHD4, ABITRAM, ACACA, ACAP2, ACSL4, ACTA2, ADAM12, AGBL5, AGO2, AGTPBP1, AIMP1, AKT1S1, ALDH16A1, ALG10B, ANAPC13, ANGPTL4, ANKRD26, ANKRD52, AP1S1, AP4M1, AP5S1, APPBP2, APPL1, ARAP1, ARHGAP11A, ARHGAP19, ARHGAP33, ARRB1, ASXL2, ATAD3B, ATAD5, ATG2B, ATP5F1A, ATP6V0D1, ATP6V1F, ATPAF1, ATR, B3GNT9, BAX, BBC3, BEX1, BEX3, BLOC1S2, BLOC1S6, BRCA2, BTG2, C1QTNF4, C1orf159, C6orf136, C9orf78, CA14, CAB39L, CAPNS1, CARD8, CCDC167, CCDC22, CCDC88C, CCDC90B, CCDC93, CD248, CDC14B, CDC25B, CDC37, CDCA2, CDH8, CDIP1, CDK19, CENPE, CENPK, CEP104, CEP112, CEP164, CEP170B, CEP290, CEP55, CEP68, CEP95, CERCAM, CERS5, CFAP97, CHD6, CHD8, CHLSN, CHML, CIP2A, CIRBP, CMBL, COIL, COL9A2, COMMD9, COPS7A, COPZ1, CPLANE1, CRADD, CROCC, CSAD, CSTB, CTSA, CTSD, CTSL, CUX2, CWC22, CX3CL1, CYGB, DAGLA, DARS2, DCN, DCXR, DDB2, DDX18, DDX59, DDX60, DELE1, DENND5B, DHFR2, DMAC2, DOCK10, DOCK11, DSEL, DTX3, DUSP14, DZIP1, EIF1B, EIF2AK2, EIF2B5, EIF3D, EIF3F, EIF3K, EIF4A2, ELK4, ELL2, ERAP1, ERBB4, ERI2, ERO1A, ESF1, F2RL2, FAM114A2, FAM20B, FANCB, FAT4, FBN3, FBXO22, FBXO3, FBXO9, FDXACB1, FDXR, FIS1, FKBP3, FOXP4, FRZB, FZR1, GAB2, GABPA, GABPB1, GADD45A, GAK, GDAP1, GDF11, GDF15, GFPT1, GLE1, GLMP, GNA13, GOLGA1, GOLGA8A, GOLM1, GPR37, GPX1, GRAMD4, GRIN2B, GSTA4, GULP1, H1-0, H2BC12, H2BC21, HAUS1, HDAC5, HEATR3, HEATR6, HECTD4, HELLS, HEMK1, HEXIM1, HIF3A, HIGD2A, HK2, HLA-A, HPF1, HSDL2, HUS1, HYAL2, IFT172, IGDCC4, IKZF2, IL1A, INA, INO80D, ISOC2, ITPKB, JUND, KAT6B, KBTBD2, KCTD2, KDM5B, KIF13B, KIF14, KIF23, KLF12, KLF13, KMT2E, KPTN, KXD1, LAMA4, LAMTOR2, LARGE1, LATS2, LGALS3BP, LIG3, LMAN2L, LNX2, LOC728392, LOXL1, LRBA, LRP10, LRP5, LRRC10B, LRRCC1, LRRTM2, LTA4H, LTN1, MARF1, MAST1, MDC1, MDFIC, MDN1, MEGF10, MEGF9, METRNL, METTL3, MFAP2, MFGE8, MGST3, MIMS2, MINDY2, MMAB, MPDU1, MPHOSPH8, MRPS10, MRPS28, MTBP, MXD4, MYO6, MZF1, NAT9, NCAPG, NCBP1, NCBP2, NCR3LG1, NCS1, NDUFA11, NDUFS8, NFATC4, NFKBIL1, NHLRC3, NIN, NLN, NLRP2, NREP, NRSN2, NSRP1, OARD1, OTUD4, OTUD5, OTULIN, OXA1L, PABIR2, PAFAH2, PAK1, PALS1, PAN2, PARP4, PAWR, PCDH17, PCDH20, PCIF1, PCNT, PCSK1N, PDGFD, PDIK1L, PHF14, PHF19, PHLDA3, PHLPP2, PHPT1, PIGN, PIGT, PIK3C3, PIM1, PINK1, PLA2G6, PLBD2, PLPPR2, PLXND1, PNMA1, PNRC1, POLR3G, PPIE, PPIP5K1, PPM1D, PPP1R9A, PPP2R2A, PRDM4, PRMT2, PRMT5, PRTFDC1, PTPN23, PUM3, QPCTL, RAB8A, RABAC1, RABEP1, RABEP2, RAPH1, RBBP8, RBL1, RBM6, RGL2, RHBDD3, RHNO1, RIF1, RIMKLB, RING1, RMDN1, RNF167, RNF213, RPL13A, RPL22L1, RPL27A, RPS10, RPS13, RPS27L, RSKR, RSRP1, RTKN2, RTTN, RYBP, S100A11, S100A13, SARNP, SART1, SAT1, SEC22B, SELENOT, SEMA3D, SERINC2, SERINC5, SESN1, SESN2, SFXN1, SGSM2, SH3YL1, SLC15A4, SLC16A9, SLC17A5, SLC25A37, SLC25A6, SLC29A1, SLC33A2, SLC35B2, SLC35E2B, SLC38A1, SLC41A3, SLC43A2, SLC6A8, SLC75A1, SLX4, SMC1A, SMC5, SMOX, SMTN, SNX18, SPAG7, SPECC1, SPRED3, SPSB3, SRSF6, SSBP4, ST3GAL2, STAG1, STAU2, STC1, STK11IP, SUMO3, SUPT3H, SUSD5, SYNGR1, TADA3, TBC1D5, TCEAL7, TENT4A, TET2, TET3, TFAM, TGFB1, TGOLN2, THOP1, TICRR, TIGAR, TMEM209, TMEM98, TOMM6, TP53I3, TPP1, TRAF3IP2, TRAPPC11, TRIM27, TRMT5, TRNP1, TROAP, TSPO, TTC19, TTK, TXNDC15, TXNDC16, TXNIP, UBXN6, UGGT2, UHMK1, ULK3, UNC5B, UQCC2, URM1, USF3, USP11, USP19, USP34, USP37, USP54, UTRN, VAT1, VPS13A, VPS13B, VPS13C, VPS28, WDR6, WDR83OS, WRN, XRCC4, YBX3, YJU2, YY1, YY1AP1, ZBTB40, ZBTB46, ZDBF2, ZFHX4, ZFP90, ZGRF1, ZHX1, ZHX2, ZNF146, ZNF211, ZNF337, ZNF428, ZNF460, ZNF512B, ZNF549, ZNF561, ZNF581, ZNF624, ZNF76, ZNF768, ZNF772, ZNF793, ZNF804A, ZZEF1, ZZZ3

Column: ncomms7404-s8.xlsx-top_genes_Poisson_C-Gene
Caption: Supplementary Data 7Gene expression analysis in CHD8 knockdown experiments. See readme in first sheet for complete details
Genes (736): AAGAB, AASDHPPT, ABCA3, ABCC5, ABHD17A, ABHD4, ACACA, ACD, ADAM15, ADAMTS1, ADCY3, AGFG1, AGGF1, AGPAT4, AIMP1, AKAP11, ALDH16A1, ALDH18A1, ALG13, ALG3, ALG9, ANAPC15, ANKRD1, ANKRD13B, AP1S1, AP4E1, AP4M1, APLNR, APPBP2, ARHGAP19, ARHGAP23, ARHGAP27, ARHGAP33, ARHGEF17, ARL4A, ARL4C, ARL6IP5, ARL6IP6, ARPC3, ARSK, ATAD3B, ATF6, ATP6V0E2, ATP6V1B2, ATP6V1G1, ATP7A, AURKB, AXIN1, B4GALT2, BAX, BAZ2B, BBX, BCL7C, BCLAF3, BCOR, BDH2, BDP1, BEX1, BEX3, BEX4, BICRA, BLOC1S2, BNIP3L, BOK, BORA, BRMS1L, BRWD1, BTG2, C14orf132, C18orf54, C1orf159, CACNB3, CALHM5, CAMSAP2, CAPN15, CARD8, CARM1, CARS2, CASKIN2, CAVIN1, CBR4, CBS, CBX6, CCDC167, CCDC85B, CCDC88C, CCDC90B, CCNF, CCNG2, CCNT2, CCSER2, CD320, CDC14B, CDC25A, CDC25B, CDC42EP1, CDCA3, CDCA4, CDCA8, CDH10, CDH8, CDK17, CDK2AP2, CDKN2D, CECR2, CENPA, CENPB, CENPT, CENPV, CEP104, CEP170B, CEP55, CERS6, CHAMP1, CHD2, CHD6, CHD8, CHML, CHTF18, CIRBP, CIT, CLASRP, CLCN7, CLDN12, CLN6, CLPX, CLU, CNOT8, CNPPD1, CNTNAP1, COL19A1, COL26A1, COL5A3, COPS5, COPS7A, COPZ1, CORO6, CPEB4, CPSF1, CRADD, CREB3, CROCC, CRTAP, CSAD, CSNK1A1, CSNK2A3, CTDNEP1, CTR9, CTSL, CXXC4, CYBRD1, CYC1, DAP, DAPK3, DAZAP1, DAZAP2, DBF4B, DCUN1D4, DDHD2, DDX39A, DDX54, DDX60, DENND5B, DHX36, DIS3, DIXDC1, DNAAF5, DNAJB6, DOCK4, DOK6, DPF1, DPM2, DPP8, DPY19L4, DPY30, DTYMK, DUS3L, DUT, DVL1, DYNC1LI2, DZIP3, E2F2, E2F4, E2F8, EAF1, EBP, EDC4, EDN1, EFHD2, EHD1, EIF1B, EIF2B1, EIF3D, ELF1, ELL2, ELMOD2, EMD, ENTPD7, ENTREP2, ENTREP3, EPB41L5, EPN1, ERI3, ESCO1, ESPL1, ETV4, FABP3, FAM117B, FAM91A1, FASTKD2, FBN3, FBRSL1, FBXO22, FBXO3, FDXR, FIBP, FKBP3, FLOT1, FLOT2, FLVCR1, FNDC3A, FOXP4, FRS2, FRZB, GAB2, GABPB1, GAK, GALNT1, GALNT7, GATAD2A, GDAP1, GGT7, GIPC1, GIT1, GLCCI1, GLIS3, GLMN, GLO1, GLRX5, GNA13, GNAL, GPAA1, GPBP1L1, GPSM1, GPSM2, GPT2, GRB10, GRIA4, GRK2, GRK6, GSK3B, GTF2A1, GTSE1, GUCD1, GYG2, H1-0, H2BC12, H2BC21, HACL2, HAS2, HAUS2, HAX1, HBP1, HCFC1R1, HCFC2, HDAC5, HDAC6, HDHD5, HEATR6, HELLS, HES4, HEXIM1, HGS, HIF3A, HIPK3, HMCES, HMGN3, HNMT, HNRNPU, HPF1, HPS5, HRC, HSDL1, HSF1, HTRA1, HUS1, IBTK, IER3, IFT70A, IGDCC4, IMPDH1, INA, INO80, IPO4, IRAK1, IREB2, IRS2, ITGA4, JPH2, JRKL, KANK1, KBTBD6, KCNK12, KDM3A, KDM5B, KDM7A, KIAA1671, KIF18B, KIF1C, KIF20A, KIF22, KIF23, KIF5B, KLF16, KLHL24, KMT2E, KMT5A, KPTN, KXD1, LDAF1, LGALS1, LGALS3BP, LIMS2, LMBRD1, LMF2, LRCH2, LRIF1, LRIG2, LRP10, LRP12, LRP3, LRRTM2, LSAMP, LYSMD3, M6PR, MAD2L2, MAP3K2, MAP9, MAPK8IP3, MAST2, MBD3, MBD6, MCM6, MCRIP1, MDC1, MDH2, MED12, MED22, MEGF10, MEGF6, MEIS3, MEX3D, MFAP3, MIB2, MICALL1, MIMS2, MLST8, MMAB, MOCS3, MPST, MROH6, MRPL12, MRTO4, MSRB3, MTHFD1, MTHFD1L, MTSS2, MTUS1, MUS81, MVD, MVK, MYBBP1A, MYBL2, MYC, MYO19, MYO1C, MZF1, NBEAL2, NBPF10, NBR1, NCAPH, NCLN, NCOA3, NCOR1, NDOR1, NDUFAF3, NDUFV1, NEK7, NEMF, NFIB, NFYC, NHLRC2, NLN, NMU, NOL6, NOP14, NOVA1, NREP, NT5C, NT5DC3, OAT, OBSL1, OGT, OLFML2B, ORC2, PAFAH2, PAK4, PAQR4, PCDH20, PCMTD1, PDCD4, PEX13, PFDN5, PGAM5, PGLS, PGM2L1, PGM3, PGP, PGRMC1, PHTF2, PI4K2B, PIF1, PIK3C2A, PIM1, PITPNM2, PKD1, PKIG, PKMYT1, PKN3, PLEKHA8, PLEKHH3, PLGRKT, PLK1, PNRC1, POGLUT1, POGZ, POLD2, POLDIP2, POLR2E, POLR3D, POLRMT, PON2, PPIE, PPIP5K1, PPM1D, PPP1R35, PPP2R1B, PPP2R3C, PPP3CB, PPP4C, PPP4R1, PPRC1, PRDM10, PRELID1, PRKAB2, PRKCI, PRKD3, PRMT2, PRR7, PRRC1, PRRG1, PRTFDC1, PSRC1, PTBP2, PTCHD4, PTP4A1, PTPN23, PTPRF, PTTG1, PUDP, PUM3, PUSL1, PXDC1, PYCR2, RAB1B, RAB8A, RAC3, RAD23A, RANBP6, RANGAP1, RAP1B, RAP2C, RAPGEF1, RAVER1, RB1, RBBP9, RBL1, RBM5, RBM8A, RBPMS, RECQL4, REST, REXO1, RFLNB, RFTN1, RHOBTB1, RHOG, RHOT2, RIN1, RIPOR1, RLIM, RNF126, RNF13, RNF139, RNF144A, RNF150, RNF167, RNH1, RNMT, RP2, RPS27L, RRAS2, RRP7A, RSBN1L, RSF1, RTL8C, RUVBL2, SAC3D1, SACK1D, SAPCD2, SARAF, SASH1, SAT1, SCAMP1, SCAMP3, SCARB1, SCARF1, SCARF2, SCMH1, SCN3A, SCOC, SCRIB, SCYL1, SDK1, SEC22B, SELENOT, SELENOW, SENP6, SERINC2, SERINC5, SERPINB6, SESN1, SEZ6, SF3A2, SGSM3, SGTA, SH2B1, SH3BGRL, SH3GL1, SH3GLB2, SHROOM3, SIPA1, SLC25A1, SLC25A22, SLC29A1, SLC2A4RG, SLC35B2, SLC35F1, SLC38A1, SLC38A10, SLC39A6, SLC66A2, SLC6A8, SLC75A1, SLF1, SLF2, SMARCAD1, SMG5, SMIM13, SNX30, SNX8, SOCS4, SORBS3, SORL1, SOS2, SPAG7, SPINDOC, SPTBN2, SPX, SREBF1, SRM, SRSF6, SSBP2, STAG2, STC1, STK11IP, STK24, STRN3, SUMF1, SUMO3, SUN2, SUZ12, SYDE1, SZRD1, TADA3, TAF1C, TAF2, TAOK1, TBC1D10B, TBCD, TCEAL4, TCEAL7, TCF7L1, TCOF1, TDP2, TEAD4, TET2, TFEC, TGFB1I1, TGFBI, TGOLN2, THOP1, TICRR, TIGAR, TK1, TLCD5, TLNRD1, TMED9, TMEM106B, TMEM109, TMEM132C, TMEM250, TMEM50A, TMEM59, TMTC4, TMX3, TNPO2, TOB1, TOGARAM1, TONSL, TP53I13, TP53I3, TPP1, TRABD, TRAF7, TRANK1, TRAPPC10, TRIB3, TRIM41, TRIM56, TRMT1, TRMT61A, TROAP, TRPC1, TRUB1, TSC22D4, TSEN34, TSPAN4, TSPAN6, TTLL12, TUBB6, TUBG1, TUFT1, TUG1, TXNIP, TYK2, UBE2C, UBE2M, UBE2W, UBLCP1, UHMK1, ULK3, UPP1, UQCRB, USB1, USP11, USP19, USP36, VASP, VPS28, VPS4A, WBP1L, WDCP, WDR26, WDR76, WDR77, WNK3, WTIP, WWC1, XPO6, XRN1, YBX3, YPEL5, ZBED5, ZBED6, ZBTB40, ZBTB41, ZBTB46, ZDHHC17, ZDHHC20, ZDHHC8, ZFHX4, ZFP1, ZFP90, ZFYVE16, ZHX2, ZNF117, ZNF213, ZNF217, ZNF226, ZNF24, ZNF250, ZNF253, ZNF254, ZNF260, ZNF267, ZNF281, ZNF300, ZNF337, ZNF358, ZNF428, ZNF449, ZNF512B, ZNF518A, ZNF518B, ZNF561, ZNF624, ZNF638, ZNF654, ZNF655, ZNF660, ZNF678, ZNF697, ZNF711, ZNF721, ZNF772, ZNF776, ZNF793, ZNF84, ZNF85, ZNF91, ZNF92, ZSCAN26, ZSCAN30, ZYX, ZZEF1
